Source: Rummagene, which extracts columns of genes from supplementary tables. Genes are given as human symbols even where the study used another organism, and not in the table's order.

Genes (1837): ABCB10, ABCB6, ABCC4, ABCC5, ABCE1, ABHD15, ABHD17B, ABLIM1, ACAD10, ACAD9, ACADM, ACAT1, ACBD6, ACCS, ACOT11, ACP1, ACP3, ACP6, ACTB, ACTL6A, ACTN1, ACTR5, ADAM10, ADAM23, ADAM9, ADAMTS1, ADAT1, ADCK1, ADCK2, ADCK5, ADCY3, ADCY7, ADGRG6, ADH7, ADISSP, ADK, ADNP, ADSL, AFAP1L2, AGA, AGAP1, AGAP3, AGAP4, AGK, AGO1, AGPAT5, AGPS, AGR2, AGRN, AHNAK2, AIMP2, AIRIM, AKR7A2, ALDH18A1, ALDH1A1, ALDH3A2, ALDH4A1, ALDH9A1, ALG1, ALG14, ALG6, ALG8, ALKBH8, ALPP, ALYREF, ANAPC15, ANAPC4, ANAPC5, ANAPC7, ANGEL2, ANKFY1, ANKMY2, ANKRD1, ANKRD16, ANKRD26, ANLN, ANO1, ANTKMT, ANXA1, ANXA2, ANXA4, ANXA8, ANXA8L1, AP1G1, AP1M1, AP1S1, AP2B1, AP3B1, AP4E1, AP5M1, AP5S1, APCDD1, APEH, APEX1, API5, APOLD1, APP, AQR, ARHGAP11B, ARHGAP19, ARHGAP22, ARHGDIB, ARHGEF16, ARHGEF3, ARID5B, ARL14EP, ARMCX2, ARRDC3, ASAP1, ASB13, ASB9, ASCC2, ASF1A, ASF1B, ASNS, ASPM, ASTE1, ASXL2, ATAD2, ATAD3A, ATAD3B, ATF6B, ATIC, ATL2, ATL3, ATP1B3, ATP2C1, ATP5F1A, ATP5F1C, ATP5PB, ATP5PO, ATP6AP2, ATP6V0A1, ATP6V0E2, ATP6V1B1, ATPAF1, ATPSCKMT, ATRAID, ATRIP, AUNIP, AURKA, AURKB, B3GALT6, B3GNT6, B4GALT7, B9D1, BANF1, BBOX1, BBS1, BBS10, BBS4, BCAT1, BCCIP, BCDIN3D, BCKDHB, BCL2L12, BCLAF1, BCS1L, BEX3, BICRAL, BLM, BLTP2, BMP7, BMPR2, BNIP3, BOP1, BORA, BORCS7, BPHL, BPNT2, BRAT1, BRCA1, BRCC3, BRD3OS, BRD7, BRMS1, BRMS1L, BRWD3, BSCL2, BTBD2, BTBD6, BUB1, BUB1B, BUB3, BZW2, C12orf60, C18orf54, C1QBP, C1RL, C2CD5, C2orf42, C4orf33, C5, C6orf141, C6orf89, C7orf25, C9orf152, CABLES1, CACUL1, CAD, CALB2, CALM1, CALM2, CALM3, CAP2, CARMIL1, CARS2, CASC3, CASK, CASP6, CAT, CAV1, CAVIN1, CAVIN3, CBR3, CBS, CBX5, CCDC106, CCDC138, CCDC167, CCDC3, CCDC6, CCDC71, CCDC77, CCDC80, CCDC86, CCDC91, CCDC9B, CCNA2, CCNB1, CCNB2, CCNC, CCND1, CCND2, CCNF, CCNYL1, CCT2, CCT3, CCT5, CCT6A, CCT7, CCZ1B, CD109, CD320, CD44, CDC123, CDC20, CDC25C, CDC45, CDC7, CDCA2, CDCA3, CDCA5, CDCA7, CDCA7L, CDCA8, CDH2, CDIN1, CDK12, CDK13, CDK2AP1, CDK4, CDK5RAP1, CDK5RAP2, CDK6, CDKN3, CDT1, CENATAC, CENPA, CENPB, CENPE, CENPF, CENPK, CENPL, CENPM, CENPN, CENPT, CENPU, CEP128, CEP15, CEP152, CEP350, CEP41, CEP55, CEP70, CEP78, CERS6, CETN2, CHAF1B, CHAMP1, CHD1L, CHD8, CHEK1, CHLSN, CHMP2B, CHRAC1, CHRM3, CHST14, CHST3, CIAO2A, CIBAR1, CIDEB, CISD1, CKAP2, CKAP2L, CKAP5, CKMT1A, CKS1B, CLASP2, CLBA1, CLCA2, CLCN7, CLDN8, CLEC16A, CLN6, CMC1, CMSS1, CNIH1, CNKSR3, CNOT1, CNPY2, CNTN1, CNTRL, COA3, COASY, COBL, COBLL1, COG4, COL17A1, COL4A1, COL4A2, COL4A5, COL5A1, COL7A1, COLGALT1, COMMD7, COMT, COPG2, COPRS, COPS3, COPS5, COPS7A, COPS7B, COPZ2, COQ2, COQ3, COQ6, COQ7, COX8A, CPNE3, CPOX, CPSF1, CPSF3, CPSF6, CPT2, CPXM1, CRELD2, CRIM1, CRIP1, CRNN, CRTAP, CRYZL1, CSE1L, CSPP1, CSTF2, CSTF3, CTBP1, CTCFL, CTDSPL, CTDSPL2, CTNNAL1, CTNNBIP1, CTPS1, CTSC, CTSD, CTSV, CTSZ, CTTN, CTXN1, CWC27, CYB5D1, CYB5D2, CYB5R3, CYC1, CYCS, CYP4B1, D2HGDH, DAAM1, DAPL1, DARS2, DBNL, DBR1, DBT, DCAF4, DCAF6, DCBLD2, DCK, DCLRE1A, DCPS, DCTPP1, DDAH1, DDIAS, DDOST, DDX1, DDX10, DDX18, DDX19A, DDX39A, DDX47, DDX54, DDX56, DECR1, DEK, DEPDC1B, DERA, DERPC, DET1, DGCR6, DHRS1, DHRS11, DHRS4L2, DHX16, DHX29, DHX35, DHX37, DHX9, DIAPH3, DIDO1, DIS3L, DISP2, DKC1, DKK3, DLD, DLGAP5, DLK2, DLX1, DMAC2L, DMAP1, DNA2, DNAAF10, DNAJA3, DNAJC10, DNAJC11, DNAJC17, DNAJC9, DNMT1, DOCK5, DOCK7, DOCK8, DOLK, DOLPP1, DPAGT1, DPCD, DPH2, DPM3, DPP3, DPY19L4, DSC2, DSC3, DSCC1, DSG1, DSG4, DSP, DST, DTD2, DTL, DUSP22, DUT, DYNC1I2, DYNC2H1, DYNC2I2, DYNLT2B, E2F2, E2F4, E2F7, EARS2, EBAG9, EBNA1BP2, EBPL, ECD, ECHDC3, ECPAS, ECT2, EDIL3, EDRF1, EEF1A2, EEF1AKMT1, EEF1B2, EEF2K, EEF2KMT, EEIG2, EFEMP1, EFNB2, EHF, EHHADH, EI24, EIF2AK4, EIF2B1, EIF2B3, EIF3B, EIF3CL, EIF3L, EIF4G2, EIF5A, EIPR1, ELAC2, ELAPOR1, ELFN2, ELOVL6, ELP4, ELP6, EMC1, EMC4, EME1, EMG1, ENO1, ENOSF1, EP300, EPHA4, EPHB2, EPN3, EPRS1, EPS15, EPSTI1, ERAL1, ERCC6L, ERCC6L2, ERGIC2, ERH, ERI2, ERLIN2, ERMARD, ESD, ESPL1, ESYT1, ETFRF1, EVA1A, EWSR1, EXD2, EXOSC10, EXOSC2, EXOSC6, EXTL2, EZH2, FAAH, FAAP100, FAF1, FAH, FAIM, FAM120A, FAM120AOS, FAM216A, FAM217B, FAM50B, FAM76B, FAN1, FANCC, FANCG, FANCI, FARS2, FASTK, FASTKD1, FASTKD2, FASTKD3, FAT1, FAT2, FBN2, FBP1, FBXL6, FBXO28, FBXO5, FBXW9, FCSK, FEN1, FERMT1, FERRY3, FH, FIBP, FIGNL1, FIRRM, FJX1, FKBP3, FLG, FLOT2, FLRT2, FN3KRP, FOXF2, FOXJ2, FOXM1, FOXQ1, FOXRED1, FOXRED2, FRMD4A, FST, FUBP1, FZD2, FZD6, G3BP1, GAL3ST4, GALK2, GALNT18, GANAB, GAPDH, GART, GATB, GATD3, GBA1, GCLM, GEMIN4, GEMIN5, GEMIN6, GET1, GFM1, GFUS, GGCT, GGCX, GID8, GINS2, GINS3, GJA1, GK5, GLB1L2, GLE1, GLG1, GLRX3, GLRX5, GMNN, GNA12, GNAQ, GNG10, GNG12, GNPAT, GNPTG, GOLGA1, GOLGA8B, GOLGB1, GOLIM4, GOLM2, GOPC, GPAA1, GPAM, GPATCH4, GPC1, GPD1L, GPER1, GPHRA, GPHRB, GPRASP3, GPRC5A, GPS1, GPSM2, GPT2, GRAMD4, GRHL2, GRSF1, GRWD1, GSDMD, GSN, GSPT1, GSS, GSTT1, GSTT2B, GTF2H3, GTF3A, GTF3C2, GTSE1, GUF1, H2AX, H4C3, H4C8, HACD2, HACD3, HACL1, HACL2, HADH, HASPIN, HAT1, HAUS7, HCFC1, HDAC1, HDDC2, HDDC3, HDHD5, HEATR1, HECW2, HEG1, HELLS, HERC2, HERC4, HES5, HEY1, HGH1, HIBADH, HIBCH, HIGD1A, HIKESHI, HINT2, HIRIP3, HJURP, HMGB2, HMGB3, HMGN1, HMGN2, HMMR, HNRNPA1, HNRNPA2B1, HNRNPA3, HNRNPAB, HNRNPD, HNRNPH1, HNRNPK, HNRNPLL, HNRNPM, HNRNPR, HOGA1, HOXA2, HOXC13, HP1BP3, HPF1, HPGD, HPRT1, HPS6, HPSE, HSD17B10, HSP90AA1, HSP90AB1, HSPA4, HSPA8, HSPD1, HSPE1, HSPH1, HYLS1, IARS2, ID3, IDE, IDH1, IDH2, IDNK, IFT25, IFT56, IFT70A, IFT74, IL20RA, ILF3, IMP3, IMP4, IMPDH1, INA, INCENP, INO80, INTS1, INTS13, INTS14, INTS2, INTS3, INTS6, INTS7, INTS9, IPO11, IPO4, IPO5, IPO7, IPO8, IQCC, IREB2, IRX3, IRX5, ISL1, ITFG2, ITGA2, ITGA6, ITGB1BP1, ITGB3BP, ITGB5, ITPA, ITPRID2, JMJD8, KAT2A, KAT2B, KCNH4, KCTD18, KCTD3, KDM1A, KHDRBS1, KIAA0586, KIF11, KIF14, KIF15, KIF20A, KIF20B, KIF22, KIF23, KIF2C, KIF4A, KIF5B, KIFAP3, KIFC1, KITLG, KLHL13, KLHL22, KLHL42, KLK13, KLK5, KNSTRN, KNTC1, KPNA2, KPNA5, KRABD3, KRCC1, KRT1, KRT10, KRT15, KRT3, KRT4, KRT5, KRT81, KRT9, KRTDAP, LAD1, LAMC1, LAMP1, LAMTOR1, LANCL1, LANCL2, LAPTM4B, LARS1, LARS2, LASP1, LBR, LCMT2, LDHA, LDHB, LEO1, LGALS1, LGR4, LIAT1, LIG1, LIMCH1, LIN7C, LIPA, LMAN2L, LMBR1, LMNA, LMNB1, LMNB2, LMO4, LPAR1, LPP, LRCH3, LRPPRC, LRRC14, LRRC8D, LRTOMT, LSM4, LSM5, LTN1, LTV1, LXN, LYPLA1, LYPLAL1, LYRM2, LYRM7, LYSMD4, LZIC, LZTR1, M6PR, MACROH2A2, MAD2L1, MAEA, MAK16, MAL, MAL2, MALL, MAMDC2, MAN1A2, MAN1B1, MAN2B2, MAP3K6, MAP4K3, MAPK13, MAPKAP1, MAPKAPK3, MAPRE1, MAPRE2, MAT2A, MATN2, MBD3, MBLAC2, MCCC1, MCM10, MCM2, MCM3, MCM3AP, MCM4, MCM5, MCM6, MCM7, MCM9, MDC1, MDFIC, MDH1, MED22, MED24, MED27, MED28, MED4, MELK, METTL3, MFSD1, MICOS13, MICU2, MIPEP, MIX23, MKI67, MLH1, MLKL, MLLT6, MMACHC, MMS19, MN1, MND1, MNS1, MOB1A, MOB3B, MPDU1, MPHOSPH8, MPHOSPH9, MPI, MPP2, MPPED2, MPRIP, MRI1, MRM3, MRPL1, MRPL11, MRPL12, MRPL13, MRPL15, MRPL16, MRPL17, MRPL19, MRPL20, MRPL23, MRPL24, MRPL35, MRPL37, MRPL40, MRPL45, MRPL46, MRPL47, MRPL51, MRPL52, MRPS11, MRPS16, MRPS17, MRPS22, MRPS25, MRPS27, MRPS28, MRPS33, MRPS35, MRPS7, MRPS9, MRS2, MRTO4, MSL3, MSRA, MSTO1, MT1E, MTA2, MTBP, MTERF3, MTFR2, MTG1, MTHFD1, MTMR10, MTNAP1, MTOR, MTPAP, MUC16, MXRA5, MYCBP2, MYH9, MYO1B, MYO5A, MYO9A, MYOF, MZT1, N4BP2L2, NAA15, NAA38, NABP1, NAGLU, NAGPA, NAPEPLD, NARS2, NAT10, NCAPD2, NCAPD3, NCAPG, NCAPG2, NCBP1, NCBP3, NCKAP1, NCLN, NCOA5, NCOA6, NDC1, NDC80, NDFIP2, NDN, NDRG3, NDUFA8, NDUFA9, NDUFAF1, NDUFAF6, NDUFB3, NDUFB7, NDUFB8, NDUFB9, NDUFS3, NEDD8, NEFL, NEK2, NELFE, NETO2, NFIA, NICN1, NIF3L1, NIP7, NIT2, NLN, NLRX1, NME1, NMRAL1, NMU, NOC2L, NOC3L, NOL11, NOL12, NOL6, NOLC1, NOMO3, NOP2, NOP56, NOP58, NOTCH1, NPEPL1, NR2F1, NR2F2, NRBP2, NRM, NRP1, NSMAF, NSMCE1, NSMCE4A, NSUN2, NSUN6, NT5DC2, NT5E, NTF3, NUCKS1, NUCLEOLIN, NUDC, NUDT1, NUDT14, NUDT5, NUDT7, NUF2, NUP107, NUP133, NUP153, NUP205, NUP35, NUP37, NUP42, NUP54, NUP85, NUP93, NUSAP1, NXN, OASL, OCIAD1, ODF2, OGT, OIP5, OLFM4, OLFML2A, OLR1, OPN3, ORC1, ORC3, OSBPL7, OSGEP, OSGEPL1, OSMR, P2RX6, P3H2, P3H4, PABIR2, PABPC1L, PAFAH1B1, PAGR1, PAICS, PAK1IP1, PAK6, PALMD, PAN3, PAPOLA, PAPSS2, PARK7, PARN, PARP1, PARP4, PARPBP, PATE3, PAXIP1, PAXX, PBK, PBX1, PBX3, PCCB, PCF11, PCGF6, PCM1, PCMTD2, PCNT, PCNX1, PCNX4, PCSK5, PCSK7, PCSK9, PCYOX1, PDCL3, PDE4D, PDGFC, PDHB, PDPR, PDSS1, PDXK, PEBP1, PELI2, PES1, PEX11B, PEX11G, PEX5, PFAS, PFKFB3, PGAM1, PGAM4, PGAP3, PGK1, PHB2, PHF19, PHGDH, PHKA2, PHKB, PHLPP2, PHTF1, PHTF2, PIF1, PIGB, PIGK, PIGM, PIGQ, PIGU, PIGW, PIK3CB, PIK3R2, PIMREG, PIP4K2B, PKM, PKMYT1, PKN3, PLA2G10, PLD1, PLEKHA7, PLEKHF2, PLK1, PLK4, PLOD1, PLS3, PLXNA2, PMM2, PMS1, POC1A, POGLUT1, POGLUT3, POLA1, POLA2, POLD1, POLD2, POLDIP2, POLE, POLE2, POLE3, POLE4, POLQ, POLR1F, POLR2F, POLR2G, POLR2L, POLR3A, POLR3B, POP1, POTEE, POTEM, PPA1, PPAN, PPCS, PPFIBP2, PPIA, PPIH, PPIL1, PPP1CA, PPP1R10, PPP1R11, PPP1R13B, PPP1R16A, PPP2R3C, PPP2R5E, PPP3CB, PPP4R3B, PPT1, PRC1, PRDX2, PRDX3, PRDX4, PRDX6, PREP, PREPL, PRICKLE1, PRIM1, PRKAR1B, PRKDC, PRMT3, PRMT6, PRMT7, PRPF8, PRPS1, PRR11, PRRC2C, PRSS23, PSG5, PSG9, PSMA1, PSMA2, PSMA3, PSMA4, PSMB3, PSMB6, PSMB7, PSMC1, PSMC3, PSMC4, PSMC5, PSMD1, PSMD14, PSMD2, PSME3, PSME4, PSMG1, PSMG3, PSPH, PTCD2, PTDSS1, PTEN, PTGER2, PTGES2, PTHLH, PTPN13, PTPN4, PTPRZ1, PTTG1, PUDP, PUF60, PUM3, PUS1, PUS7, PYGB, PYROXD1, QDPR, QNG1, RAB11A, RAB11FIP2, RAB17, RAB36, RAB38, RAB40B, RAB7B, RABEP1, RABEPK, RABL3, RACGAP1, RAD21, RAD51AP1, RAD54L, RAI1, RAN, RANBP1, RAPGEF5, RASIP1, RB1, RBBP9, RBKS, RBL2, RBM12B, RBM23, RBM26, RBM28, RBM3, RBM45, RBMX, RC3H2, RCC1, RDH10, RDH14, RDX, RECQL, RECQL4, REEP1, REEP3, RELCH, REX1BD, REXO4, RFC3, RFC4, RFC5, RFESD, RFWD3, RFX7, RGS2, RGS7, RHNO1, RHOBTB3, RHOU, RIDA, RIF1, RIN2, RIPK1, RMDN1, RMI2, RNASEH2A, RNASET2, RNF115, RNF207, RNF216, RNF26, RNFT1, RNFT2, RNPC3, ROMO1, ROR2, RPA1, RPA3, RPAP1, RPAP2, RPL21, RPL22, RPL4, RPN2, RPP40, RPS2, RPS21, RPS7, RPTN, RPUSD2, RPUSD4, RRM1, RRM2, RRP12, RRP15, RRP1B, RRP7A, RRS1, RTL10, RTN4IP1, RUVBL1, RWDD4, RXYLT1, S100A4, SAAL1, SAC3D1, SACK1D, SAMM50, SAPCD2, SARS2, SCAP, SCARB1, SCEL, SCGB1A1, SCNN1G, SCRIB, SDAD1, SDF2L1, SDHAF2, SDR39U1, SDSL, SEC11A, SEC22C, SEC61A1, SEMA3A, SEPHS1, SEPTIN9, SERF2, SERPINB5, SERPINB7, SESN3, SETBP1, SETD6, SETMAR, SF3A3, SF3B3, SFPQ, SFR1, SFT2D2, SFXN4, SGO1, SGPL1, SGPP1, SGSM2, SH3BGRL, SH3RF2, SHMT1, SHQ1, SHROOM2, SHTN1, SIRT5, SIVA1, SKA1, SKA3, SKIC3, SKIC8, SKIDA1, SKP2, SLC12A2, SLC12A8, SLC12A9, SLC18B1, SLC1A3, SLC1A4, SLC22A23, SLC25A10, SLC25A11, SLC25A12, SLC25A13, SLC25A15, SLC25A39, SLC25A4, SLC25A46, SLC27A3, SLC2A4RG, SLC33A2, SLC35B1, SLC35E3, SLC35F5, SLC35F6, SLC35G1, SLC37A2, SLC38A1, SLC38A6, SLC38A9, SLC39A10, SLC39A3, SLC39A9, SLC44A1, SLC44A3, SLC48A1, SLC5A6, SLC66A3, SLC68A1, SLC7A1, SLC7A5, SLC7A7, SLCO2A1, SLFN11, SLFN12, SLK, SLX4, SMAD6, SMARCA4, SMARCAD1, SMARCAL1, SMARCE1, SMC2, SMC3, SMC4, SMIM11, SMIM7, SMO, SMPDL3A, SNAP23, SNCG, SNRNP25, SNRNP40, SNRPA, SNRPC, SNRPD1, SNRPD3, SNRPF, SNRPN, SNUPN, SNX12, SNX17, SNX5, SOD1, SON, SORCS2, SORD, SORL1, SP4, SPA17, SPAG5, SPC24, SPC25, SPDL1, SPECC1L, SPG11, SPG21, SPHK2, SPOUT1, SPPL2A, SPRED1, SPRYD4, SPTBN1, SPTLC3, SRBD1, SRM, SRP14, SRP9, SRPK2, SRPRB, SRR, SRRT, SRSF1, SRSF2, SRSF3, SSB, SSBP1, SSH2, SSR1, SSRP1, STAG1, STAM2, STAMBPL1, STIL, STK25, STK36, STMN3, STOML1, STRN3, STT3A, STXBP5, SUCLA2, SUGT1, SULF2, SUMF1, SUMF2, SUMO3, SUN1, SUPT16H, SUSD2, SUV39H1, SVIL, SYBU, SYNCRIP, SZRD1, TACC3, TAF15, TAF1B, TAF2, TAF4, TAF6L, TAF9B, TARBP1, TARDBP, TASP1, TBC1D31, TCEA1, TCFL5, TCHH, TCTN3, TEAD4, TECR, TEDC1, TEDC2, TEX2, TFAM, TFB2M, TFDP1, TGFBR2, TGIF2, TGM1, THADA, THAP12, THBS1, THNSL1, THOP1, THRAP3, THYN1, TICRR, TIGAR, TIGD5, TIMELESS, TIMM10, TIMM21, TIMM22, TIMM23, TIMM8B, TIPE1, TIPIN, TJP1, TK1, TKFC, TMED10, TMED4, TMED7, TMEM106C, TMEM107, TMEM131, TMEM141, TMEM14A, TMEM14B, TMEM14C, TMEM158, TMEM168, TMEM175, TMEM177, TMEM185B, TMEM187, TMEM203, TMEM209, TMEM218, TMEM230, TMEM237, TMEM250, TMEM254, TMEM256, TMEM45A, TMEM62, TMEM67, TMEM69, TMEM80, TMEM87A, TMEM97, TMTC3, TMX2, TNC, TNFRSF11B, TNFSF10, TNIK, TNS3, TOMM22, TOMM40, TOP2A, TOP2B, TOPBP1, TOR1AIP1, TOR3A, TOX2, TP53, TPCN2, TPD52L1, TPGS2, TPI1, TPM1, TPMT, TPRKB, TPX2, TRA2B, TRAP1, TRAPPC12, TRAPPC2L, TRIM2, TRIM68, TRIP13, TRIT1, TRMT1, TRMT13, TRMT5, TRMT61A, TROAP, TRPV6, TRUB1, TSEN15, TSEN2, TSPAN17, TSPAN8, TST, TTC14, TTC27, TTC31, TTC5, TTC8, TTF2, TTK, TTL, TTLL5, TTPAL, TUBA1A, TUBA1B, TUBA1C, TUBB, TUBB4B, TUBG1, TUBGCP2, TUBGCP5, TUFM, TWF1, TXLNA, TYMS, TYRO3, TYSND1, TYW2, TYW3, U2AF2, UBA3, UBASH3B, UBE2C, UBE2D4, UBE2E3, UBE2F, UBE2T, UBE3C, UBE4B, UBQLN3, UBR1, UBR3, UCHL5, UFSP2, UHRF1, UQCC2, UQCRFS1, URB2, URM1, UROD, UROS, USP16, USP5, UTP11, UTP14A, UTP4, VARS1, VARS2, VAV3, VBP1, VIRMA, VKORC1L1, VMA22, VOPP1, VPS13C, VPS16, VPS29, VPS36, VPS41, VPS52, VPS9D1, VRK1, VSIR, VSNL1, VTCN1, VWA8, VWF, WASHC5, WDCP, WDR12, WDR18, WDR36, WDR4, WDR43, WDR46, WDR54, WDR5B, WDR6, WDR74, WDR76, WDR77, WLS, XPO1, XPO4, XPO5, XPO6, XPOT, XRCC3, XRCC5, XRCC6, XXYLT1, YAE1, YARS2, YEATS4, YTHDC2, YWHAB, YWHAQ, ZBED5, ZBTB48, ZC3H4, ZC3HC1, ZCCHC14, ZDHHC8, ZFHX3, ZFP3, ZFP90, ZFYVE26, ZHX3, ZMIZ1, ZMPSTE24, ZMYM1, ZNF112, ZNF12, ZNF207, ZNF215, ZNF22, ZNF235, ZNF248, ZNF362, ZNF395, ZNF45, ZNF462, ZNF511, ZNF512, ZNF512B, ZNF514, ZNF532, ZNF558, ZNF594, ZNF704, ZNF770, ZNF816, ZNF839, ZNHIT2, ZNHIT6, ZRANB2, ZSCAN5A, ZW10, ZWILCH, ZZEF1, ZZZ3
Column: oncotarget-03-132-s001.xls-Sheet1-SYMBOL
Caption: run in parallel (see Methods). The lists of locations and transcription Units are in **Supplementary Tables 1**

Genes (1692): AAK1, AASDHPPT, ABCA4, ABCD3, ABCF2, ABHD12, ABHD17C, ABHD6, ABITRAM, ACADVL, ACAP2, ACER2, ACHE, ACLY, ACO2, ACOT13, ACOT9, ACP2, ACSL3, ACTG1, ACTN4, ACTR10, ACTR1B, ACYP1, ADHFE1, ADNP2, ADPGK, ADRM1, AEBP2, AFG3L2, AGAP6, AGGF1, AHCY, AHNAK, AIDA, AIF1L, AK2, AKAP13, AKTIP, ALDH7A1, ALG10B, ALKBH3, ALKBH6, ALS2, AMD1, AMFR, AMOT, ANAPC1, ANAPC13, ANKIB1, ANKRD13A, ANKRD33, ANXA5, AP1S2, AP2S1, AP3S1, AP4B1, APBB3, APEX2, APIP, APLP2, APOO, APPL1, ARAF, ARAP3, ARFGAP1, ARFGAP2, ARFGEF2, ARGLU1, ARHGAP1, ARHGAP17, ARHGAP21, ARHGAP33, ARHGEF10, ARHGEF17, ARHGEF18, ARHGEF4, ARIH1, ARIH2, ARL15, ARL2, ARL4D, ARL5A, ARPC1A, ARPC3, ARV1, ASAP2, ASAP3, ASH2L, ASXL1, ATAD1, ATF6, ATG12, ATG4D, ATG7, ATP11B, ATP13A2, ATP1A1, ATP1B1, ATP23, ATP2A2, ATP5F1D, ATP5F1E, ATP5IF1, ATP5MC1, ATP5MF, ATP5PF, ATP6AP1, ATP6V0D1, ATP6V0E1, ATP6V1A, ATP6V1D, ATP6V1E1, ATP6V1H, ATRN, ATXN2, AUP1, AURKAIP1, AUTS2, AZIN1, B2M, B3GALNT2, B4GALT4, BABAM1, BACE2, BAD, BAZ1A, BBX, BCKDK, BCL10, BCL2L13, BCL7B, BFAR, BLCAP, BLOC1S6, BMI1, BNIP2, BOD1, BOK, BRD1, BRD3, BRD7, BRI3BP, BRIX1, BTBD1, BTBD10, BTF3, C10orf67, C12orf43, C14orf132, C17orf58, C19orf25, C19orf53, C1orf174, C1orf216, C1orf52, C2orf15, C2orf69, C3orf52, C8orf33, C8orf48, C8orf76, C9orf78, C9orf85, CAB39, CAMK2G, CAMK2N1, CAMLG, CAMSAP1, CAMSAP2, CAND1, CAP1, CAPN1, CAPN2, CAPNS2, CAPRIN1, CAPZA2, CAPZB, CARD10, CARM1, CASP2, CASP7, CAV2, CBL, CBLL1, CBX7, CCDC14, CCDC174, CCDC25, CCDC85B, CCNG1, CCNQ, CCT6B, CCT8, CD151, CD24, CD2AP, CDC16, CDC26, CDC37, CDCA4, CDCP1, CDH1, CDH3, CDK19, CDK2, CDKN2AIP, CDR2L, CDS2, CEBPA, CELSR2, CEP20, CEP295, CEP57, CERK, CERS2, CERT1, CES2, CFAP119, CFAP20, CFAP300, CFAP68, CFL1, CHCHD10, CHCHD2, CHCHD7, CHD9, CHMP6, CHPF, CHST15, CHSY1, CHUK, CIAO1, CIRBP, CKMT1B, CLDN1, CLDND2, CLIP1, CLK4, CLPP, CLPTM1L, CLSTN1, CLTA, CLYBL, CMPK1, CMTM6, CMTM7, CMTR2, CNDP2, CNN3, CNOT11, CNOT6, CNPY2, COA1, COA5, COG7, COL16A1, COMMD1, COMMD2, COMTD1, COPA, COPE, COPS4, COPS6, COQ5, COQ9, CORO1C, COX10, COX15, COX17, COX20, COX5A, COX6B1, COX6C, COX7A2, COX7A2L, COX7C, COXFA4, CPAP, CPSF2, CRADD, CRAMP1, CREBBP, CREBZF, CREG1, CRIPT, CRKL, CRLS1, CRYZ, CSK, CSNK1G1, CSNK1G2, CSNK2A1, CSNK2B, CSTB, CTDSP1, CTNNB1, CTNNBL1, CTSH, CUEDC2, CUL2, CUL4B, CWF19L1, CXXC5, CYB561D1, CYB5A, CYB5R4, CYBRD1, CYP27B1, CYP4F12, CYP4F3, CYP4V2, CYREN, CYSRT1, DAG1, DAPP1, DARS1, DAZAP1, DAZAP2, DBNDD1, DCAF12, DCAF13, DCAF7, DCAF8, DCAKD, DCBLD1, DCTN2, DCTN4, DDB1, DDB2, DDHD2, DDT, DDX21, DDX5, DDX50, DDX60, DEDD, DEF8, DENND10, DENND11, DENND1A, DENND4B, DENND6A, DESI2, DEXI, DGAT1, DGCR2, DGLUCY, DHRS4, DHRS7, DHX15, DHX40, DIAPH1, DIMT1, DLL1, DLST, DLX3, DMAC2, DNAAF3, DNAJA1, DNAJA4, DNAJB12, DNAJB2, DNAJB6, DNAJC13, DNAJC8, DOK4, DONSON, DPF2, DPM1, DPP8, DPY19L1, DPYSL2, DPYSL3, DR1, DRC4, DRG1, DSG2, DSG3, DUS3L, DUSP14, DVL3, DYNC1H1, DYNC1LI2, DYNLL1, DYNLRB1, ECD, ECHDC1, ECHS1, EDEM2, EEF1A1, EEF1G, EEF2, EFHC1, EFNA1, EFNA4, EFR3A, EFTUD2, EGFR, EGLN1, EHD1, EIF2AK1, EIF2S3, EIF3A, EIF3E, EIF3F, EIF3G, EIF3J, EIF3K, EIF3M, EIF4A2, EIF4B, EIF4G3, EIF4H, EIF5, ELF1, ELK1, ELL, ELL2, ELL3, ELOC, EMC3, EMC6, EML3, EML4, EMP1, ENY2, EP400, EPCAM, EPHA1, EPM2AIP1, ERGIC3, ERI3, ERICH1, ERO1A, ERP29, ESRP1, ETFA, ETS1, ETV3, EVPL, EXOSC1, EXOSC3, EXOSC9, F12, F2R, F8A1, FAAP20, FADD, FAF2, FAHD2B, FAM110A, FAM111A, FAM120AOS, FAM120B, FAM133B, FAM13B, FAM153A, FAM156B, FAM168B, FAM20B, FAM219B, FAM3A, FAM53C, FAM86B1, FAR1, FARSB, FASTKD4, FBXL15, FBXO3, FBXO31, FBXO33, FBXO34, FBXO8, FBXW2, FBXW4, FCRLB, FDPS, FDX2, FEZ2, FGD1, FGD3, FGF11, FHIP1B, FKBP11, FKBP14, FKBP1A, FNTA, FNTB, FOXC1, FOXJ3, FRAT2, FSCN1, FTO, GABBR1, GALK1, GAPVD1, GAR1, GAS6, GATAD2B, GCHFR, GDI2, GGH, GGNBP2, GGPS1, GHITM, GIGYF2, GJB2, GLMP, GLO1, GLTP, GMFB, GMPS, GNL2, GNL3, GNL3L, GNS, GOLGA5, GOLGA7, GON7, GOT1, GOT2, GPBP1, GPBP1L1, GPN2, GPNMB, GPR108, GPR137, GRPEL1, GSDMC, GSKIP, GSTK1, GSTO2, GTF2A2, GTF2B, GTF2F1, GTF2H1, GTF2H4, GTPBP4, GTPBP6, GTPBP8, GUK1, GYG1, H2AC6, H2AZ1, H2BC12, HADHA, HARS1, HARS2, HAUS4, HAX1, HCCS, HDAC3, HDGF, HDHD3, HEATR5A, HECTD3, HERC1, HERC5, HERC6, HES2, HES4, HIF1A, HIGD2A, HINT1, HLA-DRB3, HM13, HMG20B, HMGCL, HMGCR, HNRNPA0, HNRNPA2B1, HNRNPC, HNRNPH2, HNRNPU, HNRNPUL1, HNRNPUL2, HOMER2, HOOK2, HOXA5, HOXA6, HOXC4, HOXD10, HRH1, HROB, HS2ST1, HSBP1, HSD17B4, HSPA1B, HSPA5, HSPB8, HTATIP2, HUWE1, ICE2, ID1, IDH3B, IDH3G, IER3IP1, IFI16, IFI35, IFIT2, IFITM2, IFNAR1, IFT27, IFT43, IFT52, IGF2BP2, IGF2BP3, IGF2R, IGSF3, IGSF9, IL20RB, IL27RA, IL7R, ILF2, ILRUN, IMMP2L, IMMT, IMPDH2, INKA1, INO80E, INPP5E, INTS15, INTS4, INTS8, IQGAP1, IRAK1, IRF5, ISCU, ISG20L2, ITCH, ITGA3, ITGAV, JARID2, JPT1, JUP, KANSL3, KATNB1, KCTD1, KCTD13, KCTD20, KCTD5, KDELR1, KDELR2, KHDC4, KHSRP, KIAA1671, KIDINS220, KIF16B, KIFC2, KLC1, KLF10, KLF13, KLHDC9, KLHL36, KLHL7, KPNA1, KPNA3, KPNA4, KPNB1, KRT13, KRT17, KRT8, KRTCAP2, KTI12, KTN1, L2HGDH, L3HYPDH, LAMA3, LAMB1, LAMB2, LAMP2, LAMTOR2, LAMTOR3, LARP4B, LARP6, LARP7, LCOR, LDOC1, LEMD3, LENG8, LGALS3BP, LGTN, LHFPL6, LHPP, LIAS, LIME1, LIPG, LITAF, LLGL1, LLPH, LONP2, LPAR6, LPCAT2, LRBA, LRP10, LRP5, LRRC41, LRRC47, LRRC56, LSG1, LSM1, LSM3, LSM7, LSS, LTA4H, LTB4R, LTO1, LY6E, LYAR, LYPLA2, LYRM1, LYSMD2, MAGEF1, MAGOH, MAGT1, MALSU1, MAN2C1, MANF, MAP3K1, MAP3K8, MAP4K5, MAP7, MAP7D1, MAPK1IP1L, MAPKAPK5, MARCHF5, MARCHF6, MAT2B, MATR3, MBD4, MBD6, MBNL2, MBTPS1, MCCC2, MCM8, MCPH1, MCRIP2, MCRS1, MDP1, ME1, ME2, MECOM, MED1, MED10, MED20, MED30, MED6, MEMO1, METAP1, METTL13, METTL17, METTL22, METTL5, MFSD11, MGAT1, MGAT2, MGME1, MGMT, MGST2, MGST3, MICALL1, MIEF1, MIF, MIGA2, MINDY3, MIS18BP1, MISP, MKLN1, MLEC, MLLT11, MMP28, MNAT1, MOB4, MOCOS, MON2, MORC2, MORF4L1, MOSPD2, MPHOSPH10, MPZL1, MR1, MRE11, MRFAP1, MRPL10, MRPL14, MRPL2, MRPL21, MRPL22, MRPL32, MRPL33, MRPL36, MRPL38, MRPL43, MRPL48, MRPL55, MRPS10, MRPS18B, MRPS21, MRPS23, MRPS26, MRPS30, MRPS34, MRRF, MRTFB, MSH3, MSH6, MSN, MSRB2, MST1, MST1R, MT1A, MT1F, MT1X, MT2A, MTA3, MTDH, MTF2, MTFP1, MTFR1, MTMR2, MTO1, MTR, MTREX, MTRF1L, MTX3, MUC4, MUL1, MUTYH, MVB12A, MVP, MYG1, MYH10, MYL5, MYL6B, MYLIP, MYPOP, NAA60, NABP2, NACC2, NANS, NAPRT, NARF, NAV1, NAXD, NAXE, NCBP2, NCEH1, NCK2, NCKAP5L, NCOA3, NCOA4, NCS1, NCSTN, NDE1, NDRG1, NDUFA10, NDUFA11, NDUFA13, NDUFA3, NDUFA6, NDUFAB1, NDUFB10, NDUFB2, NDUFB5, NDUFB6, NDUFC1, NDUFS2, NDUFS4, NDUFS7, NECAP1, NEDD1, NELFB, NEMF, NEO1, NFIB, NGLY1, NHERF1, NIBAN1, NIFK, NIPA2, NIPAL3, NISCH, NKIRAS2, NKTR, NMD3, NME1-NME2, NME2, NMRK1, NNT, NOA1, NOB1, NOL8, NOMO1, NONO, NOP10, NOP16, NOSIP, NOXA1, NPC2, NPDC1, NPLOC4, NPM3, NRDE2, NRG4, NSDHL, NSFL1C, NSMF, NT5C3A, NTHL1, NTPCR, NUB1, NUBPL, NUDT15, NUDT18, NUDT2, NUDT6, NUP160, NUP43, NUP88, OARD1, OAT, OCIAD2, OGA, OGDH, OGFOD1, ORC2, ORC6, OS9, OSBP, OSBPL1A, OSGIN2, OSTC, OSTF1, OSTM1, OXA1L, OXLD1, OXSR1, OXTR, P4HB, PA2G4, PAAF1, PABPC1, PABPN1, PACC1, PACSIN2, PAF1, PAFAH2, PAIP2, PAK1, PAK2, PAK4, PALD1, PAN2, PAPSS1, PAQR4, PAQR7, PARP14, PARVA, PAWR, PAX9, PBDC1, PBX2, PCBD1, PCED1A, PCED1B, PCGF2, PCID2, PCK2, PCLAF, PCOLCE, PDCD4, PDCD5, PDCD6, PDIA6, PDS5A, PDS5B, PDSS2, PDXDC1, PDXP, PDZD8, PELO, PELP1, PEMT, PERP, PFDN6, PFKFB4, PFN1, PGLS, PGM1, PGRMC1, PHF13, PHF14, PHF23, PHLDB1, PHPT1, PICALM, PIEZO1, PIGC, PIGP, PIGT, PIGY, PIK3C2A, PIK3C3, PIN1, PIP4K2A, PIP4K2C, PIR, PITPNC1, PITRM1, PITX1, PLA2G4B, PLAGL2, PLCG2, PLCH2, PLD2, PLEKHA1, PLEKHB2, PLEKHH3, PLGRKT, PLPBP, PLPP5, PLRG1, PLSCR3, PLXNA1, PLXNB1, PMVK, PNO1, PNPO, PNRC2, POC5, POGK, POLDIP3, POLR1H, POLR2A, POLR2C, POLR2J3, POLR3C, POM121C, POMT2, PON2, POP4, PPAT, PPBP, PPDPF, PPFIA1, PPFIBP1, PPHLN1, PPIAL4A, PPL, PPM1F, PPME1, PPOX, PPP1CB, PPP1R14B, PPP1R14C, PPP1R2, PPP1R3D, PPP2CA, PPP2R1A, PPP3R1, PPP4R1, PPP6C, PPRC1, PRAG1, PRCP, PRKCH, PRMT1, PRMT2, PRNP, PROSER1, PRP4K, PRPF19, PRPF3, PRPF31, PRPF4, PRPS2, PRPSAP1, PRPSAP2, PRRG2, PRTFDC1, PSAP, PSENEN, PSG3, PSMA5, PSMB2, PSMB5, PSMC2, PSMC6, PSMD5, PSMD6, PSMD7, PSME1, PSME2, PTBP1, PTDSS2, PTGFRN, PTK2, PTMA, PTOV1, PTP4A1, PTPMT1, PTTG1IP, PURA, PURB, PUS3, PWP1, PYGL, QTRT1, QTRT2, R3HDM1, R3HDM4, RAB13, RAB34, RAB35, RAB3GAP2, RAB5A, RAB5C, RAB6A, RAB7A, RABGEF1, RABL2B, RABL6, RAC1, RACK1, RAF1, RALB, RALBP1, RALY, RANBP10, RANBP3, RANGAP1, RAP2C, RAPGEF2, RAPGEFL1, RARS1, RB1CC1, RBBP7, RBIS, RBM12, RBM14, RBM15, RBM17, RBM18, RBM22, RBM25, RBM33, RBM4, RBM4B, RBM6, RBMS2, RBX1, RCC2, RCE1, RDH13, RER1, RESF1, RETSAT, REXO2, RFC2, RFNG, RFX1, RFX5, RGMA, RHBDF1, RHBDL1, RHEB, RHOD, RING1, RITA1, RMDN3, RNF135, RNF144B, RNF149, RNF169, RNF181, RNF217, RNF220, RNF24, ROM1, RPA2, RPAIN, RPL12, RPL13A, RPL15, RPL17, RPL26L1, RPL27, RPL28, RPL3, RPL35, RPL36, RPL36AL, RPL39L, RPL5, RPL6, RPL9, RPLP0, RPN1, RPRD1A, RPS12, RPS15A, RPS17, RPS23, RPS24, RPS27, RPS27A, RPS29, RPS3A, RPS6KA4, RPS6KB1, RPS9, RPUSD1, RPUSD3, RRAGA, RRP8, RSBN1L, RSPRY1, RSRC1, RSRP1, RUVBL2, RXRA, RYK, S100A10, S100A11, S100A16, S100A3, SACK1H, SAE1, SAFB, SAMD11, SAMD9, SAP30, SAP30L, SAR1B, SARAF, SARNP, SASH1, SCAF11, SCAMP3, SCAND1, SCARB2, SCNM1, SCO1, SCO2, SCPEP1, SCRN1, SDCBP, SDE2, SDHA, SDHAF3, SDHB, SEC11C, SEC13, SEC16A, SEC22A, SEC22B, SEC23IP, SEC31A, SEC61B, SEC61G, SEC62, SELENOS, SELENOT, SEMA4A, SEMA5A, SERGEF, SERINC3, SERP1, SERPINB13, SERPINH1, SET, SETDB2, SETX, SF3B4, SFSWAP, SFXN3, SGTA, SH3BP5L, SH3GLB1, SH3PXD2A, SH3RF1, SHB, SHCBP1, SHMT2, SHOC2, SHPK, SIAH2, SIDT2, SIK3, SIN3A, SINHCAF, SIRT7, SIVA1, SKAP2, SKIC2, SKP1, SLBP, SLC11A2, SLC15A3, SLC25A1, SLC25A23, SLC25A40, SLC25A43, SLC27A2, SLC29A2, SLC2A1, SLC30A7, SLC31A2, SLC35A1, SLC35A5, SLC35D2, SLC35E1, SLC35F2, SLC35H1, SLC37A4, SLC39A1, SLC39A14, SLC39A6, SLC3A2, SLC44A2, SLC44A4, SLC4A11, SLC61A1, SLC66A2, SLC71A2, SLC7A6, SLC9D1, SLIRP, SLX4IP, SMAP2, SMARCB1, SMARCC1, SMARCD2, SMG8, SMIM19, SMS, SMUG1, SMYD4, SNAI2, SNAP29, SNAP47, SNAPC2, SNRPB, SNRPB2, SNRPG, SNTB2, SNU13, SNW1, SNX14, SNX27, SNX30, SOCS2, SOX13, SP110, SP3, SPACA6, SPAG7, SPAG9, SPATA20, SPATA2L, SPCS1, SPCS3, SPECC1, SPEN, SPINK5, SPNS1, SPRTN, SPRYD3, SPTLC1, SRI, SRP19, SRP68, SRRM2, SRSF6, SRSF8, SS18L2, SSBP4, SSH3, SSR4, ST14, ST6GALNAC2, STAM, STARD10, STARD3NL, STARD7, STAT1, STAT2, STAT3, STIP1, STK35, STK39, STK4, STOML2, STRAP, STT3B, STX10, STX3, STX5, STX6, STX8, STXBP2, SUCLG1, SUGP2, SULT2B1, SUMO2, SUN2, SURF1, SURF6, SUSD1, SVBP, SYF2, SYS1, TACC1, TACC2, TACO1, TADA2B, TAF5, TAMM41, TAX1BP1, TBC1D13, TBC1D16, TBC1D2, TBC1D4, TBC1D7, TBC1D9B, TBCA, TBCE, TBL1XR1, TBL2, TCEA3, TCEAL8, TCEAL9, TCF25, TCP1, TDG, TDRD1, TEAD2, TENT4A, TEX261, TEX30, TFAP2A, TFAP2C, TFB1M, TFCP2, TFRC, TGFB1I1, TGFBRAP1, TGM2, THAP11, THBS3, THEM6, THOC2, THOC6, THOC7, TIA1, TIMM17B, TIPRL, TJAP1, TM2D1, TM9SF2, TMA7, TMBIM6, TMCO1, TMED1, TMEM101, TMEM106B, TMEM115, TMEM126A, TMEM131L, TMEM134, TMEM138, TMEM160, TMEM167B, TMEM179B, TMEM187, TMEM208, TMEM214, TMEM216, TMEM219, TMEM44, TMEM60, TMEM79, TMEM9B, TNFRSF14, TNFRSF21, TNPO2, TNPO3, TOMM5, TOMM6, TOMM70, TOP3B, TOR1A, TOR1AIP2, TOR1B, TOR2A, TP53BP1, TP53INP1, TPR, TPRG1L, TPRN, TRA2A, TRADD, TRAPPC11, TRAPPC13, TRAPPC6A, TRAPPC6B, TRIM21, TRIM25, TRIM27, TRIM41, TRIM56, TRIM8, TRIP11, TRIP6, TRMO, TRMT112, TRMT1L, TRMT44, TRPC4AP, TSC22D1, TSC22D2, TSKU, TSLIG2, TSPAN15, TSPAN3, TSPAN6, TTC17, TTC38, TTC4, TTI2, TTLL11, TUBA4A, TUBB3, TUG1, TXNDC12, TXNDC17, U2SURP, UBA1, UBA5, UBA7, UBAC1, UBAP2L, UBB, UBE2G1, UBE2J1, UBE2N, UBE2V2, UBIAD1, UBL5, UBP1, UBQLN2, UBXN1, UBXN2A, UBXN2B, UBXN4, UCHL3, UCK2, UEVLD, UFM1, UGDH, UGT1A6, UIMC1, UNC50, UNC93B1, UPF3A, UQCC3, UQCR10, UQCRH, UQCRQ, URGCP, USB1, USP11, USP14, USP24, USP4, USP7, UTP14C, UTP6, VAMP3, VAMP8, VCP, VEGFC, VEZF1, VHL, VKORC1, VMP1, VPS26A, VPS26C, VPS35, VPS45, VPS72, WAC, WAPL, WARS1, WASF2, WASHC1, WASHC3, WBP11, WDFY1, WDR1, WDR19, WDR26, WDR33, WDR45, WDR45B, WDR59, WDR70, WDR73, WDR75, WDR81, WDR82, WDSUB1, WHR1, WNK1, WRNIP1, WTAP, XAB2, XPC, XPNPEP1, XRCC1, XRN2, XYLT2, YAP1, YARS1, YBX1, YEATS2, YIF1A, YIPF1, YIPF3, YJU2B, YME1L1, YRDC, YTHDC1, YTHDF1, YTHDF3, YWHAE, YWHAZ, YY1, ZBTB22, ZBTB4, ZBTB7A, ZBTB9, ZC3HAV1, ZCCHC17, ZCCHC7, ZDHHC1, ZDHHC3, ZDHHC6, ZDHHC7, ZFP64, ZFR, ZFYVE21, ZMAT2, ZMYM4, ZMYND19, ZMYND8, ZNF106, ZNF142, ZNF148, ZNF18, ZNF212, ZNF219, ZNF264, ZNF277, ZNF280C, ZNF282, ZNF296, ZNF329, ZNF350, ZNF365, ZNF394, ZNF408, ZNF428, ZNF444, ZNF518A, ZNF622, ZNF627, ZNF696, ZNF738, ZNF746, ZNF768, ZNF786, ZNF823, ZNF827, ZNF830, ZNF845, ZNG1E, ZNHIT1, ZSWIM7, ZXDA, ZYG11B
Column: oncotarget-03-132-s001.xls-Sheet1-SYMBOL_2
Caption: run in parallel (see Methods). The lists of locations and transcription Units are in **Supplementary Tables 1**

Paper: PMC3326644 (part 3 of 4)
